Paper: PMC4973319
Gene lists read by software from the paper's tables and supplementary files (Rummagene). Names were converted to human gene symbols, whatever the organism studied; row order is not kept.

Column: cti201630a.nxml--Analytes
Caption: found to have a statistically significant difference among the three groups (Figure 3 and **Table 5**)  Cytokine concentrations in biopsy culture supernatantsIL-6IL-10TNFR2ICAM-1VCAM-1MIP-1βMMP-3MCP-1IL-8β2MFerritinTIMP-1TNF-α
Genes (7): CCL2, ICAM1, IL10, IL6, MMP3, TIMP1, TNFRSF1B
